Gene lists read by software from the paper's tables and supplementary files (Rummagene). Names were converted to human gene symbols, whatever the organism studied; row order is not kept.

Genes (12): CTSA, CTSB, CTSD, CTSE, CTSF, CTSG, CTSH, CTSL, CTSO, CTSS, CTSV, CTSZ
Column: 12672_2025_Article_2030.nxml-Table_1-Cathepsin

Paper: PMC11889323
